Paper: PMC11543835
Source: Rummagene, which extracts columns of genes from supplementary tables. Genes are given as human symbols even where the study used another organism, and not in the table's order.

Column: 41598_2024_Article_78788.nxml-Table_1-Gene
Genes (5): FBN1, MYLK, SMAD3, TGFBR2, ACTA2

Column: 41598_2024_Article_78788.nxml-Table_3-Gene
Genes (7): MYH11, TGFB2, MFAP5, FBN1, MYLK, PRKG1, COL3A1

Column: 41598_2024_78788_MOESM1_ESM.pdf-0-Gene
Genes (15): EFEMP2, MFAP5, MYH11, TGFBR2, FOXE3, TGFB2, PRKG1, TGFBR1, FBN1, SMAD3, SMAD2, MYLK, ACTA2, LOX, COL3A1

Column: 41598_2024_78788_MOESM1_ESM.pdf-1-Unnamed_0
Genes (8): COL3A1, LOX, MYLK, FBN1, MYH11, PRKG1, ACTA2, MFAP5
